Source: Rummagene, which extracts columns of genes from supplementary tables. Genes are given as human symbols even where the study used another organism, and not in the table's order.

Genes (573): A2M ABHD14A-ACY1 ACTB ACTBL2 ACTG1 ACTG2 ACTN1 ACTN2 ACTN4 ACTR2 ACTR3 ADIPOQ AGRN AHNAK AHSG AIF1 AIF1L AKAP12 AKR1E2 ALB ALDH1A1 ALDH9A1 ALDOA ALYREF AMBP ANGPTL6 ANXA1 ANXA11 ANXA2 ANXA4 ANXA6 ANXA7 APCS APOA1 APOA4 APOC3 APOE APOL2 APRT ARF1 ARF4 ARG1 ARHGDIA ARHGDIB ARPC3 ARPC5 ASAH1 ASPRV1 ASS1 ATP1A1 ATP5F1A ATP5F1D AZGP1 AZU1 BANF1 BCAM BCL2L2-PABPN1 BHMT BLMH BST1 BST2 C3 C4A C4BPA C5 C8G C9 CA1 CACNA1E CALB2 CALD1 CALML3 CALML5 CALR CANX CAPN2 CAPNS1 CAPZA2 CAPZB CASP14 CAT CCDC93 CD47 CD59 CDC42 CDH13 CDSN CFHR1 CFHR5 CFL1 CIRBP CKAP4 CLIC1 CLIC5 CLTA CLTB CLU CNDP2 CNN2 CNOT12 COL18A1 COL1A1 COL4A1 COL4A2 COL4A3 COL4A4 COL4A5 COL6A1 COL6A2 COL6A3 CPNE5 CR1 CRB2 CRIP2 CRYAB CSPG4 CSRP1 CTSB CTSD CTSG CTSZ CTTN CUTA CYB5R3 DCD DDX17 DDX39B DES DIAPH2 DNAH3 DPEP1 DPYSL2 DPYSL3 DRG1 DSC1 DSG1 DSP DSTN ECM1 EEF1A1 EEF2 EFEMP1 EFHD1 EHD3 EIF2S1 EIF4B EIF4H EIF5A ELANE ELAVL1 EMILIN1 ENG ENO1 ENO3 ENPEP EPB41L2 ESYT1 EVA1B EWSR1 EZR F9 FABP5 FBLIM1 FBLN1 FBLN5 FBN1 FBP1 FGA FGB FGG FKBP15 FKBP1A FLG FLG2 FLNA FN1 FSCN1 FTH1 FUBP1 FUS G3BP1 GAA GAPDH GDI2 GFAP GIGYF1 GM2A GNA12 GNAS GNL3L GOLM2 GPNMB GPX3 GRHPR GSDMA GSN GSS GSTA2 GSTM1 GSTM5 GSTO1 GSTP1 H1-1 H1-10 H1-2 H1-4 H1-5 H2AC7 H2AX H2BC3 H3-7 H4C5 HBA2 HBB HBD HBE1 HBG2 HDGF HEBP1 HLA-A HLA-B HLA-C HLA-DPA1 HLA-DQB1 HLA-DRA HLA-DRB1 HLA-DRB5 HNMT HNRNPA1 HNRNPA2B1 HNRNPA3 HNRNPC HNRNPD HNRNPH1 HNRNPH3 HNRNPK HNRNPM HNRNPR HNRNPU HP HP1BP3 HPX HRNR HSP90AA1 HSP90AB1 HSP90B1 HSPA12A HSPA1A HSPA8 HSPB1 HSPE1-MOB4 HSPG2 ICAM1 IFNAR2 ILF2 INF2 IQGAP1 IQGAP2 ITGA1 ITGA3 ITGA8 ITGAV ITGB1 ITGB3 ITIH4 ITIH5 JUP KANK3 KBTBD3 KCTD12 KNG1 KPNB1 KPRP KRT1 KRT10 KRT13 KRT14 KRT16 KRT17 KRT18 KRT2 KRT23 KRT3 KRT31 KRT33B KRT35 KRT36 KRT37 KRT5 KRT6A KRT6B KRT6C KRT7 KRT73 KRT74 KRT77 KRT78 KRT8 KRT80 KRT82 KRT83 KRT85 KRT86 KRT9 KRTAP11-1 LAMA5 LAMB2 LAMC1 LAMP1 LAMP2 LASP1 LCN1 LCP1 LDHA LDHB LGALS3BP LGI2 LMNA LMNB2 LPA LYZ MACROH2A1 MAGI2 MAL2 MAP4 MDH1 MGP MME MRC2 MSN MYH9 MYL12A MYL6 MYL9 MYLK MYO1C NACA NCCRP1 NEBL NES NHERF1 NHERF2 NID1 NME1 NONO NPHS1 NPHS2 NPM1 NPNT NPTN NRIP2 NSFL1C NUCB1 NUCKS1 NUCLEOLIN NUMA1 ORM1 P4HB PAFAH1B2 PALLD PALM2AKAP2 PARVA PCBP1 PCBP2 PCMT1 PCYOX1 PDIA3 PDIA6 PDLIM2 PDLIM5 PEA15 PEBP1 PECAM1 PFN1 PFN2 PGLS PGM2 PGRMC1 PGRMC2 PHB1 PIP PKM PKP1 PLD3 PLEC PODXL POSTN PPIA PPIB PPM1F PRDX2 PRDX3 PRDX6 PRKAR2A PRKCSH PRPH PRSS1 PRTN3 PSAP PSMA1 PSMA5 PSMB1 PSMB2 PSMB4 PSMB6 PSMB8 PSMB9 PSME1 PTBP1 PTMA PTMS PURA PYGM QDPR QPRT RAB11A RAB15 RAB1B RAB2B RAB35 RAB5C RAB7A RAD23A RAD23B RALYL RAP1A RBM3 RETN RNH1 RPL10 RPL13 RPL13A RPL14 RPL18 RPL23 RPL23A RPL24 RPL26L1 RPL27 RPL31 RPL34 RPL35 RPL36 RPL38 RPL6 RPL7 RPL7A RPL8 RPLP0 RPLP1 RPN2 RPS10 RPS11 RPS12 RPS13 RPS14 RPS16 RPS19 RPS20 RPS21 RPS23 RPS24 RPS25 RPS28 RPS3 RPS4X RPS5 RPS6 RPS7 RPS8 RPSA RRAS RSU1 RTN4 S100A11 S100A6 S100A9 SCAF1 SCARB2 SELENBP1 SEPTIN11 SERPINA12 SERPINA3 SERPINB12 SERPINB4 SERPINB6 SERPINB7 SERPINC1 SERPING1 SERPINH1 SERTAD2 SET SFPQ SH3BGRL3 SHCBP1L SIRPA SLC4A1 SNRPB SNRPD2 SORBS2 SORBS3 SPEF2 SPP2 SPRR2G SPTAN1 SPTBN1 SRSF1 SRSF2 SRSF3 SRSF6 SRSF7 SSB SSBP1 SSR1 SSX2IP ST13 STMN1 SUB1 SUMO3 SYNPO SYPL1 TAGLN TAGLN2 TALDO1 TBCB TF TGFBI TGM3 TINAGL1 TJP1 TLN1 TMED9 TMEM109 TMOD3 TNC TOM1L2 TPD52L2 TPI1 TPM1 TPM2 TPP1 TPPP3 TRA2B TRAP1 TUBA1A TUBA4B TUBB TUBB2A TUBB3 TUBB4B TXNDC5 TYMP UBA1 UBC UMOD VAMP1 VCL VCP VDAC2 VIM VSNL1 VTN VWA1 VWF WDR1 XPO1 YBX1 YWHAB YWHAE YWHAH YWHAZ ZNF185 ZYX
Column: 12014_2023_9409_MOESM3_ESM.xlsx-Proteins-Unnamed_21
Caption: extracted from the laser microdissected glomeruli of the enrolled subjects (Additional file 3: Table **S3**)  Additional file 3: table S3 Summary of proteomics data (Proteins)

Genes (8): C3 C4A C4BPA C5 C9 CFHR1 CFHR5 CR1
Column: 12014_2023_Article_9409.nxml--Protein_name
Caption: We identified 859 proteins with high confidence (experimental Q < 0.01), and further selected 5**4**  List of complements and complement-regulating proteinsC3C4AC5C8γC9CFHR1CFHR5VitronectinClusterinC4BPACR1

Paper: PMC10182656
